Source: Rummagene, which extracts columns of genes from supplementary tables. Genes are given as human symbols even where the study used another organism, and not in the table's order.

Genes (7): C12orf57, C3, C4A, C5, C6, C7, C9
Column: 12983_2017_223_MOESM1_ESM.xlsx-volume_normalized_measurements-Vertebra; 12983_2017_223_MOESM1_ESM.xlsx-means_and_SD-Vertebra; 12983_2017_223_MOESM1_ESM.xlsx-means_and_SD-Unnamed_14
Caption: between cervical morphology and function, we took linear and angular morphological measurements [Additional file **1**]  Linear and angular measurements taken on CT scans of the 5 individuals used in this study. Measurements have been standardized by volume. (XLSX 27 kb)

Paper: PMC5525307
